Source: Rummagene, which extracts columns of genes from supplementary tables. Genes are given as human symbols even where the study used another organism, and not in the table's order.

Genes (96): MYB LINGO2 LHFPL6 MEIS2 MGST1 AHR DCLK1 SMAD9 LURAP1L MOXD1 PLEKHH2 SHISA3 CRACDL ITGA2 FAM110C TNF SMPDL3A EPAS1 GAS1 SLC12A3 TFPI2 CPM GJC1 DUSP23 FZD8 PURG CD44 MCTP1 AQP1 SLC39A8 SLC10A4 PDE1A ADAMTS1 EBF3 SOX9 PHLDA1 BIRC3 THSD7A ZAR1 SUN3 SLC16A12 ABCB1 ITGB8 FAM111A SLC3A1 OLR1 TMEM47 GALNT14 GNG11 SALL1 CACNG6 AK4 MSX2 CXCL2 LIN7A GASK1B TMEFF1 UBXN10 IL15 CXCR4 TMEM52B SLC1A3 PROS1 UGT8 TTN KANK4 CGNL1 PLCXD3 CIMAP3 AKR1C1 PNOC SYTL3 PLAT PLAC8 SHISA9 RUNDC3B GAL LPAR3 FGFBP1 CDH16 IGFBP3 RXFP1 FHOD3 LNX1 GPC3 SFRP1 OAS3 DHRS3 MANEAL LZTS1 ADAM22 TM4SF1 SLC16A10 KRT7 AKAP12 MID1
Column: oncotarget-05-0667-s002.xlsx-Table_SI-Targeting_CDC25C_PLK1_and_CHEK1_to_overcome_Docetaxel_resistance_induced_by_loss_of_LZTS1_in_prostate_cancer_-_Al_Nakouzi_et_al
Caption: signature, 99 genes were strongly differentially expressed (fold change >5) in the resistant cells (**Table SI**)

Paper: PMC3996665
